Paper: PMC12445524
Source: Rummagene, which extracts columns of genes from supplementary tables. Genes are given as human symbols even where the study used another organism, and not in the table's order.

Column: pbio.3002659.s010.xlsx-Individual_motifs-Unnamed_1
Genes (559): ALX3, ARGFX, ARNT2, ASCL1, ATF2, ATF3, ATF4, ATF6, ATF7, ATOH7, BACH1, BACH2, BARHL1, BARHL2, BARX1, BARX2, BATF, BATF3, BCL6, BCL6B, BHLHE22, BHLHE23, BHLHE40, BHLHE41, BSX, CDX1, CDX2, CDX4, CEBPA, CEBPB, CEBPD, CEBPE, CEBPG, CENPB, CLOCK, CREB1, CREB3, CREB3L1, CREB3L4, CREM, CTCF, CTCFL, CUX1, CUX2, DBP, DLX5, DLX6, DMRT3, DMRTA2, DMRTC2, DPRX, DRGX, DUX4, DUXA, E2F1, E2F2, E2F3, E2F4, E2F6, E2F7, E2F8, EBF1, EBF3, EGR1, EGR2, EGR3, EGR4, EHF, ELF1, ELF2, ELF3, ELF4, ELF5, ELK1, ELK3, ELK4, EMX1, EMX2, EN1, EN2, EOMES, ERF, ERG, ESR1, ESR2, ESRRA, ESRRB, ESX1, ETS1, ETS2, ETV1, ETV2, ETV3, ETV4, ETV5, ETV6, EVX1, EVX2, FERD3L, FEV, FIGLA, FLI1, FOS, FOSL1, FOSL2, FOXA1, FOXA2, FOXA3, FOXB1, FOXC1, FOXC2, FOXD1, FOXD2, FOXE1, FOXF2, FOXG1, FOXH1, FOXI1, FOXK1, FOXK2, FOXL1, FOXN3, FOXO3, FOXO4, FOXO6, FOXP1, FOXP2, FOXP3, GABPA, GATA1, GATA2, GATA3, GATA4, GATA5, GATA6, GBX1, GBX2, GCM1, GCM2, GFI1, GLI2, GLI3, GLIS1, GLIS2, GLIS3, GMEB2, GRHL1, GRHL2, GSC, GSC2, GSX1, GSX2, HAND2, HES1, HES2, HES5, HES6, HES7, HESX1, HEY1, HEY2, HIC2, HIF1A, HINFP, HLF, HLTF, HMBOX1, HNF1A, HNF1B, HNF4A, HNF4G, HOXA1, HOXA10, HOXA13, HOXA2, HOXA4, HOXA5, HOXA6, HOXA7, HOXA9, HOXB13, HOXB2, HOXB3, HOXB4, HOXB5, HOXB6, HOXB7, HOXB8, HOXB9, HOXC10, HOXC11, HOXC12, HOXC13, HOXC4, HOXC8, HOXC9, HOXD10, HOXD11, HOXD12, HOXD13, HOXD3, HOXD4, HOXD8, HOXD9, HSF1, HSF2, HSF4, IKZF1, INSM1, IRF1, IRF2, IRF3, IRF4, IRF5, IRF6, IRF7, IRF8, IRF9, ISL2, ISX, JDP2, JUN, JUNB, JUND, KLF10, KLF11, KLF13, KLF14, KLF15, KLF16, KLF17, KLF2, KLF3, KLF4, KLF5, KLF6, KLF9, LBX1, LBX2, LEF1, LHX1, LHX2, LHX5, LHX6, LHX9, LIN54, LMX1A, LMX1B, MAF, MAFA, MAFF, MAFG, MAFK, MAX, MAZ, MEF2A, MEF2B, MEF2C, MEF2D, MEIS1, MEIS2, MEIS3, MEOX1, MEOX2, MGA, MITF, MIXL1, MLX, MLXIPL, MNT, MNX1, MSANTD3, MSC, MSGN1, MSX1, MSX2, MTF1, MXI1, MYB, MYBL1, MYBL2, MYC, MYCN, MYF5, MYF6, MYOD1, MYOG, MZF1, NEUROD1, NEUROD2, NEUROG1, NEUROG2, NFAT5, NFATC1, NFATC2, NFATC3, NFATC4, NFE2, NFE2L1, NFIA, NFIB, NFIC, NFIL3, NFIX, NFKB1, NFKB2, NFYA, NFYB, NFYC, NHLH1, NHLH2, NKX2-2, NKX2-3, NKX2-5, NKX2-8, NKX6-1, NKX6-2, NKX6-3, NOTO, NR1D1, NR1D2, NR1H4, NR1I2, NR1I3, NR2C1, NR2C2, NR2F1, NR2F2, NR3C1, NR3C2, NR4A1, NR4A2, NR5A1, NR6A1, NRF1, NRL, OLIG1, OLIG2, OLIG3, ONECUT1, ONECUT2, ONECUT3, OSR1, OSR2, OTX1, OTX2, OVOL1, OVOL2, PAX1, PAX3, PAX4, PAX5, PAX6, PAX7, PAX9, PBX1, PBX2, PBX3, PDX1, PHOX2A, PHOX2B, PITX1, PITX2, PITX3, PKNOX1, PKNOX2, PLAG1, PLAGL2, POU1F1, POU2F1, POU2F2, POU2F3, POU3F1, POU3F2, POU3F3, POU3F4, POU4F1, POU4F2, POU4F3, POU5F1, POU5F1B, POU6F1, POU6F2, PPARD, PPARG, PRDM1, PRDM4, PROP1, PROX1, PRRX1, PRRX2, RARA, RAX, RAX2, RBPJ, REL, RELA, RELB, REST, RFX1, RFX2, RFX3, RFX4, RFX5, RFX7, RHOXF1, RORA, RORB, RORC, RREB1, RUNX1, RUNX2, RUNX3, RXRB, RXRG, SCRT1, SCRT2, SHOX, SIX1, SIX2, SMAD3, SMAD5, SNAI1, SNAI2, SNAI3, SOHLH2, SOX10, SOX12, SOX13, SOX14, SOX15, SOX18, SOX2, SOX21, SOX4, SOX8, SOX9, SP1, SP2, SP3, SP4, SP8, SP9, SPDEF, SPI1, SPIB, SPIC, SREBF1, SREBF2, SRF, SRY, STAT1, STAT3, TBP, TBR1, TBX1, TBX15, TBX18, TBX19, TBX2, TBX20, TBX21, TBX3, TBX4, TBX5, TBX6, TBXT, TCF3, TCF4, TCF7, TCF7L1, TCF7L2, TCFL5, TEAD1, TEAD2, TEAD3, TEAD4, TEF, TFAP2A, TFAP2B, TFAP2C, TFAP2E, TFAP4, TFCP2, TFDP1, TFE3, TFEB, TFEC, TGIF1, TGIF2, TGIF2LX, TGIF2LY, THAP1, THAP11, THRB, TLX2, TP53, TP63, TP73, TWIST1, UNCX, USF1, USF2, VAX1, VAX2, VDR, VENTX, VEZF1, VSX1, VSX2, XBP1, YY1, YY2, ZBED1, ZBTB12, ZBTB14, ZBTB18, ZBTB26, ZBTB32, ZBTB33, ZBTB6, ZBTB7A, ZBTB7B, ZBTB7C, ZEB1, ZFP42, ZFP57, ZIC1, ZIC3, ZIC4, ZIC5, ZKSCAN1, ZKSCAN5, ZNF135, ZNF136, ZNF140, ZNF143, ZNF148, ZNF16, ZNF24, ZNF263, ZNF274, ZNF282, ZNF317, ZNF341, ZNF354C, ZNF382, ZNF384, ZNF410, ZNF449, ZNF460, ZNF528, ZNF652, ZNF682, ZNF684, ZNF740, ZNF75D, ZSCAN29, ZSCAN4
